Paper: PMC11126633
Source: Rummagene, which extracts columns of genes from supplementary tables. Genes are given as human symbols even where the study used another organism, and not in the table's order.

Column: 41398_2024_Article_2901.nxml-Table_1-Gene
Genes (5): ACTB, APEX1, GAPDH, OGG1, PARP1
